Source: Rummagene, which extracts columns of genes from supplementary tables. Genes are given as human symbols even where the study used another organism, and not in the table's order.

Genes (14): BPTF, CDC42BPB, DSP, GPR142, GPRC5C, HIC2, LAMB3, MAP3K5, MTNAP1, PARD3, PIGR, SLC18B1, SPOCK3, TRPM5
Column: JCMM-26-4292-s003.xlsx-Sheet1-Supplemental_Table_2_Screening_of_genome_variation_based_on_whole-exome_sequencing
Caption: absent in the unaffected family member (II:9). After filtering, fourteen candidate variants remained (Table **S2**)  Table S2  Click here for additional data file

Paper: PMC9344820
